Paper: PMC12634556
Source: Rummagene, which extracts columns of genes from supplementary tables. Genes are given as human symbols even where the study used another organism, and not in the table's order.

Column: Table1.docx-1-Common_differentially_expressed_genes
Genes (21): BECN1, DBF4, CHD8, ATP6V1A, TIGAR, ADAMTS3, DDX42, CCDC25, DHX36, CADPS2, CHD9, DOCK6, PGGHG, AP3B1, AIFM1, ATIC, CD52, DCLK1, CFB, CDK5RAP2, PIERCE1

Column: Table1.docx-1-Common_differentially_expressed_genes_1
Genes (21): EFNB1, GFPT1, GFM1, ITSN1, FBXO28, KANK2, HELZ, HMCN1, HYAL2, ECD, HMGCS1, FAM111A, H1-10, FEM1C, EIF3D, FADS3, JCAD, ADGRA2, ICAM2, ERO1A, FGL2

Column: Table1.docx-6-Hub_genes; Table1.docx-10-mRNA
Genes (6): DDX42, GFM1, DCLK1, EIF3D, DHX36, CHD8

Column: Table1.docx-7-Transcription_factor
Genes (19): CREB1, CEBPB, USF1, GATA1, CEBPA, FOXA1, MAX, CTCF, ETV1, E2F1, E2F6, GABPA, EP300, AR, ELF1, ERG, ETS1, SPI1, TFAP2C

Column: Table1.docx-7-Transcription_factor_2
Genes (25): JUND, MAX, E2F1, SPI1, ERG, FOSL2, BRD2, YY1, GABPA, MYC, NRF1, CREB1, EP300, EBF1, CTCF, HNF4A, POLR2A, ELF1, FLI1, SMARCA4, FOS, TBP, ETS1, ETV1, JUN

Column: Table1.docx-10-RBP
Genes (18): U2AF2, DDX54, RNPS1, SCAF4, HNRNPC, DDX3X, HNRNPA2B1, RBMX, RBM10, SCAF8, CSTF2T, IGF2BP2, TARDBP, PRPF8, ELAVL1, CPSF7, U2AF1, FUS
